Paper: PMC5042889
Gene lists read by software from the paper's tables and supplementary files (Rummagene). Names were converted to human gene symbols, whatever the organism studied; row order is not kept.

Column: mmc3.xlsx-Supplemental_Table_6_-_wnt_path-gene_short_name
Caption: Supplementary Table 6
Genes (161): ANAPC1 ANAPC10 ANAPC11 ANAPC13 ANAPC15 ANAPC16 ANAPC2 ANAPC4 ANAPC5 ANAPC7 APC APC2 APCDD1 APCDD1L APCS AXIN1 AXIN2 BAMBI BTRC CACUL1 CACYBP CCN4 CCND1 CCND2 CCND3 CD44 CHD8 CREBBP CSNK1A1 CSNK1A1L CSNK2A1 CSNK2A2 CSNK2B CTBP1 CTBP2 CTNNB1 CTNNBIP1 CUL1 CXXC4 DAAM1 DAAM2 DKK1 DKK2 DKK3 DKK4 DKKL1 DRAXIN DVL1 DVL2 DVL3 ENKD1 EP300 FBXW11 FOSL1 FRAT1 FRAT2 FZD1 FZD10 FZD2 FZD3 FZD4 FZD5 FZD6 FZD7 FZD8 FZD9 GPC4 GSK3B IGFBP4 JUN JUNB JUND LEF1 LGR4 LGR5 LGR6 MAP3K7 MAP3K7CL MMP7 MYC MYCBP2 MYCBPAP MYCL MYCN MYCT1 NKD1 NKD2 NLK PPARD PRICKLE1 PRICKLE2 PRKACA PRKACB PRKACG PRKX PSEN1 RBX1 RNF43 RSPO1 RSPO2 RSPO3 RSPO4 RUVBL1 SAPCD2 SENP2 SFRP1 SFRP2 SFRP4 SFRP5 SIAH1 SKP1 SMAD4 SNAPC1 SNAPC2 SNAPC3 SNAPC4 SNAPC5 SOST SOSTDC1 SOX17 TBL1X TBL1XR1 TBL1Y TCF7 TCF7L1 TCF7L2 TP53 TP53AIP1 TP53BP1 TP53BP2 TP53I11 TP53I13 TP53I3 TP53INP1 TP53INP2 TP53TG3 TP53TG3D TP53TG5 VANGL1 VANGL2 WIF1 WNT1 WNT10A WNT10B WNT11 WNT16 WNT2 WNT2B WNT3 WNT3A WNT4 WNT5A WNT5B WNT6 WNT7A WNT7B WNT8A WNT8B WNT9A WNT9B ZNRF3
